Paper: PMC6434238
Gene lists read by software from the paper's tables and supplementary files (Rummagene). Names were converted to human gene symbols, whatever the organism studied; row order is not kept.

Column: etm-17-04-2894.nxml--Unnamed_1
Caption: PO patients and control samples was P<0.05 in the present study. As displayed in **Table I**  Interesting lncRNA-mRNA pairs with P<0.05mRNAPTENCACNG4HMGA2EIF4G3CCND1PPP1CCSMAD4LSM1IGF1RUTP6CHEK1PRPF40AEIF5BMYCNTERTEIF2B1GYS2PLA2G4APIK3R2E2F1NOTCH2GABARAPL2FGF2BMPR2MDN1ESR1RPS6KA1ZYXEIF4EBP1HSPA5ARHGEF6BMS1ZNF764CACFD1CCNB2ATG4B
Genes (38): ACSL4, AMT, AP3S1, ARHGDIA, CCND2, CDH1, CDKN1B, CSNK1G3, CUL2, CUL5, DNAJC3, FGFR2, GEMIN7, GRIN2A, IFNG, ITPKA, ITPR1, KAT2B, KPNA1, KRAS, NRAS, PAIP1, PMAIP1, PPP1R12A, PPP2R5C, PPP3CA, PPP3R1, PRKAA1, RARA, RB1, RBL2, SEC11A, SEC24A, SIRT1, SMO, SOCS1, SPCS3, STX7

Column: etm-17-04-2894.nxml--Unnamed_4
Genes (36): ARHGEF6, ATG4B, BMPR2, BMS1, CACFD1, CACNG4, CCNB2, CCND1, CHEK1, E2F1, EIF2B1, EIF4EBP1, EIF4G3, EIF5B, ESR1, FGF2, GABARAPL2, GYS2, HMGA2, HSPA5, IGF1R, LSM1, MDN1, MYCN, NOTCH2, PIK3R2, PLA2G4A, PPP1CC, PRPF40A, PTEN, RPS6KA1, SMAD4, TERT, UTP6, ZNF764, ZYX
